Paper: PMC11302700
Source: Rummagene, which extracts columns of genes from supplementary tables. Genes are given as human symbols even where the study used another organism, and not in the table's order.

Column: media-2.xlsx-Contents-Table_of_Contents
Genes (14): ST7 IL24 CD82 MMP11 KLF6 CRYBG1 ST13 ST18 CDK2AP1 RECK DENND2B ST14 SDCBP CADM1
